Paper: PMC10150112
Gene lists read by software from the paper's tables and supplementary files (Rummagene). Names were converted to human gene symbols, whatever the organism studied; row order is not kept.

Column: Data_Sheet_2.docx-3-PSCYINFO
Caption: Click here for additional data file
Genes (15): PSMD1, RPS13, RPS15, RPS16, RPS17, RPS18, RPS19, RPS20, RPS21, RPS23, RPS24, RPS25, RPS26, RPS27, RPS5
